Paper: PMC12856338
Source: Rummagene, which extracts columns of genes from supplementary tables. Genes are given as human symbols even where the study used another organism, and not in the table's order.

Column: BLOODA_ADV-2025-017035-mmc1.docx-0-Gene
Genes (167): DHX15, MPL, PTPRD, MYC, NSD2, JAK2, VHL, ASXL2, BIRC3, ERG, CALR, EGR2, CRLF2, FIP1L1, SH2B3, STAT6, NOTCH2, GSKIP, EZH2, PPM1D, CD58, TNFAIP3, CD28, BCOR, TCL1A, MYD88, MEF2B, NRAS, GATA2, CCL22, IDH2, ETV6, FBXW7, PAX5, EP300, DDX3X, CHEK2, RUNX1, STAG2, IL5RA, NF1, SRP72, STAT1, PRPF8, ETNK1, STAT5A, DDX41, PDGFRA, XPO1, CTCF, PLCG1, B2M, HRAS, GNB1, IKZF1, TERT, PDGFRB, BRAF, SETD2, ITPKB, NOTCH1, TP53, NFE2, ATM, SAMD9, KIT, SOCS1, ANKRD26, PHF6, CSF2RA, MAP2K1, KMT2A, SF3B1, JUNB, KLF2, BCORL1, CXCR4, CSF3R, CIITA, TCF3, CCR4, PIM1, CCND3, FOXO1, IL2RG, CDKN2B, STAT3, EPOR, UBA1, CARD11, NPM1, ARID1A, RAD21, BAX, JAK1, CEBPA, DNMT3A, TET2, STAT5B, PIGA, CBL, BCL2, GATA1, ATRX, RIT1, ASXL1, SETBP1, TBL1XR1, PLCG2, WT1, BTK, IRF4, CDKN2A, CSF2RB, SMC3, CCND1, CREBBP, CD79B, CUX1, MBD4, GNA13, MAP3K14, SAMD9L, SPI1, SRSF2, UBTF, RHOA, SMC1A, PRDM1, JAK3, ZRSR2, FLT3, ABL1, VAV1, ZBTB7A, TYK2, CD79A, CD274, EGLN1, PTEN, FGFR1, PTPN11, RB1, U2AF1, IL3RA, KRAS, LUC7L2, SBDS, BTG1, IKZF3, EPAS1, ID3, EBF1, P2RY8, IDH1, ATG2B, KDM6A, MSC, DHX34, POT1, RPS15, EPO, IL7R, TNFRSF14, NIPBL, KMT2D, GNAS
